Paper: PMC6538374
Gene lists read by software from the paper's tables and supplementary files (Rummagene). Names were converted to human gene symbols, whatever the organism studied; row order is not kept.

Column: elife-45672-supp5.xlsx-Differential_SE_gene_matches-Gene
Caption: 282 (41%) hESC super-enhancers intersecting at least one higher accessibility peak (p=5.8E-65) (Figure 5A, **Supplementary file 5**)  Superenhancers with higher expression levels, and those that are near genes with differential expression levels.Sheet 1: Column A: Tissue/cell line; Column B: Number of defined super-enhancers in tissue/cell line; Column C: Number of all considered accessible regions that overlap super-enhancers; Column D: Percentage of all considered accessible regions that overlap super-enhancers; E: Number of lower accessibility regions that overlap super-enhancers; F: Percentage of lower accessibility regions that overlap super-enhancers; G: p-value of overlap between super-enhancers and lower accessibility regions; H: Number of higher accessibility regions that overlap super-enhancers; I: Percentage of higher accessibility regions that overlap super-enhancers; J: p-value of overlap between super-enhancers and higher accessibility regions. Blue cells indicate significant overlaps with lower accessibility regions, and red cells indicate significant overlaps with higher accessibility regions. Sheet 2: Columns A-C: Location of superenhancer; Column B: q-value of change in super-enhancer RNA expression; Column D: Log2 fold difference between in super-enhancer RNA expression between SMARCB1KD and control cells following the neural induction protocol. Columns E-F: The number of RNAseq reads aligned to the super-enhancer in the control and SMARCB1 KD conditions, respectively. Sheet 3: Column A: Name of differentially expressed gene by RNAseq; Column B: q-value of change in gene expression; Column C: Log2 fold difference in gene expression between SMARCB1KD and control cells following the neural induction protocol. Columns D-F: The location of the super-enhancer with differential eRNA expression. G: Distance from the super-enhancer with differential eRNA expression to the TSS of the gene in column A. Sheet 4: Significant overlap between higher accessibility regions following the neural induction protocol in SMARCB1 KD cells and hESC ChIPseq peaks. The differential accessibility peaks in SMARCB1 KD cells following the neural induction protocol were intersected with available ChIPseq peaks for hESCs. The degree of intersection was assessed for significance using hypergeometric tests. The transcription factor ChIPseq peaks that significantly represented (p<0.05) in higher accessibility peaks are highlighted in in red. No ChIPseq peak set significantly overlapped with lower accessibility peaks
Genes (53): FOXN3, KCTD10, EFNA5, GRB7, ZIC3, PODXL, SGMS1, CRIPTO, PFN1, JMJD1C, BCL11A, EIF6, BNC2, TBL1XR1, NANOG, FLT1, SEC24D, SPATS2L, PRODH, SPTLC3, SHANK2, ZSCAN10, TERF1, VRTN, FGF2, TARS1, DPPA4, GRPR, PHC1, IRF2BPL, ALPG, PCDH11X, GCNT2, CGNL1, SCGB3A2, CRISPLD1, DAPK1, TENT5B, SEPHS1, UGP2, PTMA, PCBP1, RABGAP1L, OAZ2, HS3ST5, GPRC5B, SEMA3E, GUCY2C, SSTR1, JARID2, POU5F1, GRID2, TRIML2

Column: elife-45672-supp3.xlsx-DEGs-Genes_expressed_more_highly_in_SMARCB1_KD_cells
Caption: markers FOXG1 (FD = −28.2), DLK (FD = −25.9), and LHX2 (FD = −14.2) (**Supplementary file 3**)  Top differentially affected genes in control in SMARCB1 KD cells subjected to neural induction
Genes (28): NANOG, DKK2, SYT4, OLIG3, CRIPTO, FOXE1, VIT, EPAS1, SOWAHA, HOXB1, CRH, SERPINB9, PLAAT5, C11orf96, TBX15, NRK, MT1G, HMX1, DLX2, HAND1, POU3F4, FGF4, CFC1, NKX1-2, SCNN1B, NANOGP8, PDZD4, CFAP95

Column: elife-45672-supp3.xlsx-DEGs-Genes_expressed_at_lower_levels_in_SMARCB1_KD_cells
Caption: markers FOXG1 (FD = −28.2), DLK (FD = −25.9), and LHX2 (FD = −14.2) (**Supplementary file 3**)  Top differentially affected genes in control in SMARCB1 KD cells subjected to neural induction
Genes (39): COL2A1, GRP, ARHGEF38, TLR4, OTOGL, CDH2, VWF, IL1RAPL1, SCUBE1, EDN3, PAX3, DIPK1C, ADAM28, CACNA2D4, FOLR1, TRIM29, KCNH5, ZEB2, DCC, DLK1, LHX2, IP6K3, OTOF, PAX6, CDH23, ANGPT2, WNT5B, BCHE, FOXG1, APLNR, CST1, NOS2, PAX7, CYP26C1, DMBX1, SLC38A8, VCAM1, ATP13A4, PRSS33

Column: elife-45672-supp4.xlsx-DEGs_with_differ_acce_peaks-Unnamed_3
Caption: to pluripotency contained higher accessibility peaks (e.g., including OCT4, mir302, DNMT3B, ZIC3, and DPPA2/4) (**Supplementary file 4**)  Differentially expressed genes (DEGs) with promoterscontaining differentially accessible peaks and discovered IPA categories in nervous system development and function; along with DEGs in the SMARCB1KD group within 500 kB of an LA peak.Sheet 1: Differentially expressed genes (q < 0.05, FC > 1.5) with promoters containing differenitally accessible peaks (q < 0.01, FC > 2). Sheet 2: List of IPA categories in Nervous System Development and Function with associated p-values of enrichment and activation scores when considering genes within 500 kb of lower accessibility peaks in SMARCB1KD cells following the neural induction protocol. The category Development of Neurons is highlighted in yellow. Sheet 3: The genes within this category that show significantly different expression in the SMARCB1 KD group and that fall within 500 kB of an LA peak
Genes (64): GLIPR2, GEMIN7, DDX43, HOXA1, UPK3B, HOXB1, NMRK2, TDRD1, GABRP, VTCN1, CAPG, NDRG2, CCDC172, SLC2A2, PRR15L, ZIC3, ZFP42, PMAIP1, MAB21L3, GUCY2C, TEX11, SYNE3, LMNA, DNMT3B, HOXB2, LY6K, DCLK1, ADAD2, HOXC13, BCL11A, SEPHS1, ZNF560, LIMCH1, CDX2, TDRD12, C3orf52, ID2, GSTO1, ZSCAN10, P2RY6, DNAJA4, WDR49, TFR2, ADCY10, CBR1, ATP6V0A4, MMP25, MT1E, NTNG1, DPPA2, TBX15, ZNF398, HAND1, OLIG3, VRTN, CBLC, DPPA4, POU5F1, RAMP3, AGAP2, RBM46, LCP1, LYPD3, KLK13

Column: elife-45672-supp4.xlsx-DEGs_with_differ_acce_peaks-Unnamed_8
Genes (36): TRIM29, DPP6, SULT1C2, CRX, USH2A, ARMH4, TMEM119, FOLR1, OTOF, FABP7, ARHGEF38, APLNR, LIM2, ANGPT2, VWF, GREB1, CES1, SIX1, KLK12, C1QTNF1, ABCA4, SEMA3A, ATP1A2, CACNA1S, GJA5, TRPM8, F2RL2, GLRA1, ANKRD22, CUEDC1, MCF2L, PTPRE, CER1, MRC2, CACNA2D4, PRSS33

Column: elife-45672-supp4.xlsx-Neural_dev_hits_500kb_LA_region-Gene
Genes (40): DLK1, TRPC6, SDK2, WNT5A, LRRC4B, SERPINF1, ERBB4, GHRL, SEMA3E, SIX3, EPHA4, EPHA7, FOXC1, CDH2, TPBG, SDC2, CBLN2, PTPRD, IL1RAPL1, HES1, EFNB1, NEUROG2, IP6K3, SULF1, FOXG1, WNT3, CDKN1A, ZEB2, FGF8, EGF, POU4F1, S1PR3, LRRTM1, FABP7, ENC1, GLI3, PAX6, SLITRK4, NTN1, LINGO2

Column: elife-45672-supp4.xlsx-Neural_dev_hits_500kb_LA_region-Gene_1
Genes (40): SMAD3, PDGFRB, KNDC1, SULF2, EPHB2, MDGA1, NOTCH1, DPYSL5, PRKCA, PTPRE, NLGN1, VEGFA, SLITRK1, ROR2, LRRC4, AMIGO2, FLRT2, NGFR, LRP4, CHN1, SOX11, NTF3, EFNA5, SNCA, SLIT1, FGF2, SCN4B, PDGFRA, ITGA3, ADAM22, NRXN2, SEMA3F, NIN, MT2A, HEY1, CNTNAP2, SLITRK6, MAFB, THBS1, NCAM1

Column: elife-45672-supp4.xlsx-Neural_dev_hits_500kb_LA_region-Gene_2
Genes (40): FOS, FGF4, GRID2, CSF1, CRH, CBLN1, ADAP1, DLX1, SYNDIG1, EIF4EBP1, GAS7, SGK1, DLX2, ATOH1, EZR, PTGS2, NEFL, RYR2, RHOB, PIP5K1B, CXCL12, RIT2, ACE, ANGPT1, NFIA, PARD6A, L1CAM, SOCS1, SKIL, CHRNB2, JUN, AGAP2, NEFH, COL25A1, CAV1, INHBA, NFIB, ID1, THBS2, DCLK1

Column: elife-45672-supp1.xlsx-Most_affected_genes_SMARCB1_KD-Top_upregulated_genes
Caption: lentiviral constructs carrying a doxycycline-inducible shRNA against SMARCB1 or a non-targeting control (NTC) region (**Supplementary file 1**)  Compilation of shRNAs, differentially regulated genes in SMARCB1 KD cells and the overlap between their TSSs and publicly available genomic features in hESCs.Sheet 1, The shRNAs used in the present study. Sheet 2, The most strongly upregulated and downregulated genes in SMARCB1 KD cells based on RNAseq analysis. Sheet 3, The degree and significance of the overlap between the TSS of differentially regulated genes and publicaly available ChIPseq datasets for for transcription factors and histone marks in hESCs
Genes (10): SIX6, FEZF1, ZIC1, MEOX2, SLC17A6, SOX21, SHISA3, PCDH8, FGF8, HHEX
